Paper: PMC3604599
Source: Rummagene, which extracts columns of genes from supplementary tables. Genes are given as human symbols even where the study used another organism, and not in the table's order.

Column: 10495_2013_807_MOESM2_ESM.docx-5-Gene
Caption: Supplementary material 2 (DOCX 27 kb)
Genes (15): AKT1 CASP8 CARD6 GADD45A BIK TRAF4 TRAF3 BAG4 TNFRSF25 TNFRSF9 TNF TNFRSF10B BCL2 TP53 TNFRSF10A

Column: 10495_2013_807_MOESM2_ESM.docx-6-Gene
Caption: Supplementary material 2 (DOCX 27 kb)
Genes (8): BAK1 BFAR LTA BCL2 HRK TNFRSF11B BAX CARD6
